Paper: PMC6010716
Gene lists read by software from the paper's tables and supplementary files (Rummagene). Names were converted to human gene symbols, whatever the organism studied; row order is not kept.

Column: JCMM-22-3397-s001.docx-1-Genes_in_dataset
Caption: and “cardiac inflammation” (P < 1.96E‐5) to be highly significantly induced (supplementary data, Table **S1**)  Click here for additional data file
Genes (27): IL18BP, CFB, CTSS, CCN2, CEACAM1, CYBB, ITGAM, HSPB1, LCN2, SAA1, SERPINE1, S100A9, TNC, CYP4F2, CHI3L1, SELL, ITGB2, FPR2, HP, ANXA2, ARG1, ITGA1, S100A8, CCL2, S1PR2, C1QA, IL1B

Column: JCMM-22-3397.nxml--Genes_in_data_set
Caption: genes, 75% have been described as increasing cell survival, for example, BCLA1, MT2, CTGF, Saa**3**  Genes predicted to increase cardiomyocyte survival are strongly up‐regulated by CpG pre‐conditioning 24 h post‐I/RTIMP1aSAA3USP17laMT2CCL2SELLBCL2A1APODaCTGFPOSTNCOL1A1HSPA1A/HSPA1BPLAC8HSPB1aFCER1GNAD+aTYROBPITGAMFCGR1AITGB2S1PR2CHI3L1MFAP5CEACAM1CD44MT1IRF9
Genes (21): CCN2, APOD, CCL2, MFAP5, TYROBP, ITGB2, CHI3L1, BCL2A1, COL1A1, CD44, POSTN, IRF9, TIMP1, HSPB1, SELL, FCER1G, PLAC8, S1PR2, FCGR1A, ITGAM, CEACAM1
